Paper: PMC11727170 (part 1 of 2)
Source: Rummagene, which extracts columns of genes from supplementary tables. Genes are given as human symbols even where the study used another organism, and not in the table's order.

Column: 12964_2024_2020_MOESM1_ESM.xlsx-5signature_gene_lists-Neutrophils
Genes (97): ADAR B2M BATF2 BST2 C1S CASP1 CASP8 CCRL2 CD47 CD74 CMPK2 CMTR1 CNP CSF1 CXCL10 CXCL11 DDX60 DHX58 EIF2AK2 ELF1 EPSTI1 GBP2 GBP4 GMPR HELZ2 HERC6 HLA-C IFI27 IFI30 IFI35 IFI44 IFI44L IFIH1 IFIT2 IFIT3 IFITM1 IFITM2 IFITM3 IL15 IL4R IL7 IRF1 IRF2 IRF7 IRF9 ISG15 ISG20 LAMP3 LAP3 LGALS3BP LPAR6 LY6E MOV10 MVB12A MX1 NCOA7 NMI NUB1 OAS1 OASL OGFR PARP12 PARP14 PARP9 PLSCR1 PNPT1 PROCR PSMA3 PSMB8 PSMB9 PSME1 PSME2 RIPK2 RNF31 RSAD2 RTP4 SAMD9 SAMD9L SELL SLC25A28 SP110 STAT2 TAP1 TDRD7 TENT5A TMEM140 TRAFD1 TRIM14 TRIM21 TRIM25 TRIM26 TRIM5 TXNIP UBA7 UBE2L6 USP18 WARS1

Column: 12964_2024_2020_MOESM1_ESM.xlsx-5signature_gene_lists-Unnamed_1
Genes (200): ADAR APOL6 ARID5B ARL4A AUTS2 B2M BANK1 BATF2 BPGM BST2 BTG1 C1R C1S CASP1 CASP3 CASP4 CASP7 CASP8 CCL2 CCL5 CCL7 CD274 CD38 CD40 CD69 CD74 CD86 CDKN1A CFB CFH CIITA CMKLR1 CMPK2 CMTR1 CSF2RB CXCL10 CXCL11 CXCL9 DDX60 DHX58 EIF2AK2 EIF4E3 EPSTI1 FAS FCGR1A FGL2 FPR1 GBP4 GBP6 GCH1 GPR18 GZMA HELZ2 HERC6 HIF1A HLA-A HLA-B HLA-DMA HLA-DQA1 HLA-DRB1 HLA-G ICAM1 IDO1 IFI27 IFI30 IFI35 IFI44 IFI44L IFIH1 IFIT1 IFIT2 IFIT3 IFITM2 IFITM3 IFNAR2 IL10RA IL15 IL15RA IL18BP IL2RB IL4R IL6 IL7 IRF1 IRF2 IRF4 IRF5 IRF7 IRF8 IRF9 ISG15 ISG20 ISOC1 ITGB7 JAK2 KLRK1 LAP3 LATS2 LCP2 LGALS3BP LY6E LYSMD2 MARCHF1 MT2A MTHFD2 MVP MX1 MX2 MYD88 NAMPT NCOA3 NFKB1 NFKBIA NLRC5 NMI NOD1 NUP93 OAS2 OAS3 OASL OGFR P2RY14 PARP12 PARP14 PDE4B PELI1 PFKP PIM1 PLA2G4A PLSCR1 PML PNP PNPT1 PSMA2 PSMA3 PSMB10 PSMB2 PSMB8 PSMB9 PSME1 PSME2 PTGS2 PTPN1 PTPN2 PTPN6 RAPGEF6 RBCK1 RIGI RIPK1 RIPK2 RNF213 RNF31 RSAD2 RTP4 SAMD9L SAMHD1 SECTM1 SELP SERPING1 SLAMF7 SLC25A28 SOCS1 SOCS3 SOD2 SP110 SPPL2A SRI SSPN ST3GAL5 ST8SIA4 STAT1 STAT2 STAT3 STAT4 TAP1 TAPBP TDRD7 TMT1B TNFAIP2 TNFAIP3 TNFAIP6 TNFSF10 TOR1B TRAFD1 TRIM14 TRIM21 TRIM25 TRIM26 TXNIP UBE2L6 UPP1 USP18 VAMP5 VAMP8 VCAM1 WARS1 XAF1 XCL1 ZBP1 ZNFX1

Column: 12964_2024_2020_MOESM1_ESM.xlsx-5signature_gene_lists-Unnamed_2
Genes (35): BCR CAMK1D CD24 CD52 CD55 CLEC7A CYBA CYBB CYBC1 DUSP10 GRN HCK INS INSR JCHAIN LBP MPO NCF1 NCF2 NCF4 NOX1 NOXA1 NOXO1 PGAM1 PIK3CD PIK3CG PRDX2 RAC1 RAC2 RAC3 RPS19 SELENOK SLAMF8 SLC11A1 TREM2

Column: 12964_2024_2020_MOESM1_ESM.xlsx-5signature_gene_lists-Unnamed_3
Genes (9): CD47 CXCR2 CXCR4 ICAM1 ITGA4 ITGAM ITGAX SELL TLR4

Column: 12964_2024_2020_MOESM1_ESM.xlsx-5signature_gene_lists-Unnamed_4
Genes (95): AKT1 AKT2 AKT3 AMPH ARF6 ARPC1A ARPC1B ARPC2 ARPC3 ARPC4 ARPC5 ARPC5L ASAP1 ASAP2 ASAP3 CDC42 CFL1 CFL2 CRK CRKL DNM1 DNM1L DNM2 DNM3 DOCK2 FCGR1A FCGR2A FCGR2B FCGR2C FCGR3A GAB2 GSN HCK INPP5D LAT LIMK1 LIMK2 LYN MAP2K1 MAPK1 MAPK3 MARCKS MARCKSL1 MYO10 NCF1 PAK1 PIK3CA PIK3CB PIK3CD PIK3CG PIK3R1 PIK3R2 PIK3R3 PIK3R5 PIKFYVE PIP4K2B PIP5K1A PIP5K1B PIP5K1C PLA2G4A PLA2G4B PLA2G4D PLA2G4E PLA2G4F PLCG1 PLCG2 PLD1 PLD2 PLPP1 PLPP2 PLPP3 PRKCA PRKCB PRKCD PRKCE PRKCG PTPRC RAC1 RAC2 RAF1 RPS6KB1 RPS6KB2 SCIN SPHK1 SPHK2 SYK VASP VAV1 VAV2 VAV3 WAS WASF1 WASF2 WASF3 WASL

Column: 12964_2024_2020_MOESM1_ESM.xlsx-5signature_gene_lists-Unnamed_5
Genes (11): BST1 CREB5 CXCL8 CYP4F3 F3 FPR2 G0S2 HPSE IL17A MPO S100A12

Column: 12964_2024_2020_MOESM1_ESM.xlsx-5signature_gene_lists-Unnamed_6; 12964_2024_2020_MOESM1_ESM.xlsx-5signature_gene_lists-Unnamed_15
Genes (9): ARG1 CYBB IDO1 IL10 IL4I1 IL6 PTGS1 PTGS2 TGFB1

Column: 12964_2024_2020_MOESM1_ESM.xlsx-5signature_gene_lists-Unnamed_7
Genes (38): APOH APP CCND2 COL3A1 COL5A2 CXCL6 CXCL8 FGFR1 FSTL1 ITGAV JAG1 JAG2 KCNJ8 LPL LRPAP1 LUM MSX1 NRP1 OLR1 PDGFA PF4 PGLYRP1 POSTN PRG2 PTK2 S100A4 SERPINA5 SLCO2A1 SPP1 STC1 THBD TIMP1 TNFRSF21 VAV2 VCAN VEGFA VTN VWF

Column: 12964_2024_2020_MOESM1_ESM.xlsx-5signature_gene_lists-Unnamed_8; 12964_2024_2020_MOESM1_ESM.xlsx-5signature_gene_lists-Unnamed_16
Genes (48): C5 CCL1 CCL11 CCL13 CCL14 CCL15 CCL16 CCL17 CCL18 CCL19 CCL2 CCL20 CCL21 CCL22 CCL23 CCL24 CCL25 CCL26 CCL27 CCL28 CCL3 CCL3L1 CCL4 CCL4L1 CCL5 CCL7 CCL8 CKLF CX3CL1 CXCL1 CXCL10 CXCL11 CXCL12 CXCL13 CXCL14 CXCL16 CXCL2 CXCL3 CXCL5 CXCL6 CXCL8 CXCL9 GPR15LG PF4 PF4V1 PPBP XCL1 XCL2

Column: 12964_2024_2020_MOESM1_ESM.xlsx-5signature_gene_lists-Macrophages
Genes (53): AK3 APOL1 APOL2 APOL3 APOL6 ATF3 BCL2A1 BIRC3 CCL15 CCL19 CCL20 CCL5 CCR7 CHI3L2 CXCL10 CXCL11 CXCL9 EDN1 FAS GADD45G HESX1 HSD11B1 IDO1 IGFBP4 IL12B IL15 IL15RA IL2RA IL6 IL7R INHBA IRF1 IRF7 NAMPT OAS2 OASL PDGFA PFKFB3 PFKP PLA1A PSMA2 PSMB9 PSME2 PTX3 SLC2A6 SLC31A2 SLC7A5 SLCO5A1 SPHK1 TNF TNFSF10 VCAN XAF1

Column: 12964_2024_2020_MOESM1_ESM.xlsx-5signature_gene_lists-Unnamed_11
Genes (42): ADK ALOX15 CA2 CCL13 CCL18 CCL23 CD163 CD302 CD36 CERK CHN2 CLEC7A CTSC CXCR4 EGR2 FGL2 FN1 GAS7 HEXB HNMT HRH1 HS3ST1 HS3ST2 IGF1 LIPA LPAR6 LTA4H MAF MRC1 MS4A4A MS4A6A MSR1 P2RY13 P2RY14 SELENOP SLC38A6 SLC4A7 SLCO2B1 TGFBI TGFBR2 TLR5 TPST2

Column: 12964_2024_2020_MOESM1_ESM.xlsx-5signature_gene_lists-Unnamed_12
Genes (7): B2M HLA-A HLA-B HLA-C TAP1 TAP2 TAPBP

Column: 12964_2024_2020_MOESM1_ESM.xlsx-5signature_gene_lists-Unnamed_13
Genes (9): CIITA HLA-DMA HLA-DMB HLA-DPA1 HLA-DPB1 HLA-DQA1 HLA-DQB1 HLA-DRA HLA-DRB1

Column: 12964_2024_2020_MOESM1_ESM.xlsx-5signature_gene_lists-Unnamed_14
Genes (33): ATP6AP1 ATP6V1B2 ATP6V1C1 ATP6V1E1 ATP6V1F ATP6V1H B2M CALR CANX CTSA CTSB CTSC CTSD CTSH CTSK CTSZ CYBB DYNLL1 DYNLRB1 HLA-A HLA-B HLA-C HLA-DRA HLA-DRB1 HLA-E LAMP2 PRDX1 PRDX2 PRDX5 TAP1 TUBA1B TUBB VPS11

Column: 12964_2024_2020_MOESM1_ESM.xlsx-5signature_gene_lists-Unnamed_17
Genes (10): IL10 IL11 IL13 IL18BP IL1R2 IL1RN IL4 TGFB1 TNFRSF1A TNFRSF1B

Column: 12964_2024_2020_MOESM1_ESM.xlsx-5signature_gene_lists-Unnamed_18
Genes (10): CCL13 CCL17 CCL2 CCL22 CCL3 CCL5 CCL7 CCL8 IL1B TNF

Column: 12964_2024_2020_MOESM1_ESM.xlsx-5signature_gene_lists-Unnamed_19
Genes (6): CCL3 IFNA2 IFNB1 IL21 TNF TNFSF10

Column: 12964_2024_2020_MOESM1_ESM.xlsx-5signature_gene_lists-Unnamed_20
Genes (10): CCL4 CXCL5 CXCL8 IL10 IL22 IL6 MIF TGFB1 TGFB2 TGFB3

Column: 12964_2024_2020_MOESM1_ESM.xlsx-5signature_gene_lists-T_NK
Genes (5): CCR7 IL7R LEF1 SELL TCF7

Column: 12964_2024_2020_MOESM1_ESM.xlsx-5signature_gene_lists-Unnamed_23
Genes (6): CD160 CD69 CXCR6 NR4A1 NR4A3 RUNX3

Column: 12964_2024_2020_MOESM1_ESM.xlsx-5signature_gene_lists-Unnamed_24
Genes (9): CST7 GNLY GZMA GZMB GZMK IFNG NKG7 PRF1 TNFSF10

Column: 12964_2024_2020_MOESM1_ESM.xlsx-5signature_gene_lists-Unnamed_25
Genes (6): CD226 CD28 ICOS TNFRSF14 TNFRSF25 TNFRSF9

Column: 12964_2024_2020_MOESM1_ESM.xlsx-5signature_gene_lists-Unnamed_26
Genes (6): BTLA CTLA4 HAVCR2 LAG3 PDCD1 TIGIT

Column: 12964_2024_2020_MOESM1_ESM.xlsx-5signature_gene_lists-Unnamed_27
Genes (8): CCR8 CTLA4 FOXP3 IKZF2 IKZF4 IL10 IL2RA TNFRSF18

Column: 12964_2024_2020_MOESM1_ESM.xlsx-5signature_gene_lists-Malignant_cell_signatures
Genes (158): AASS ABHD6 ADAMTS4 ADGRG2 ADO ADRB3 AK3 AKAP7 APCDD1 API5 ARMC1 ATG4C ATP11C ATP1A1 AURKA BARX2 C1orf226 C6 CACHD1 CADPS2 CALCB CAPRIN1 CARD11 CAV1 CAV2 CCND1 CD83 CDC37L1 CDH12 CDH8 CEACAM6 CER1 CES1 CLDN1 COL21A1 CTTNBP2 CYP4F22 CYRIA DCC DCDC2 DCK DEK DLGAP1 DNAL4 DUSP26 EBF3 EGR1 EGR2 ENPP1 EZH2 FNBP1 FOS FOXO1 FZD1 G0S2 GFRA2 GLCE GLI1 GSTM4 HES1 HEY1 HMCN1 HMGB1 HS3ST4 HSPH1 ID2 IGF1 IGFBP5 IGSF21 JARID2 JCAD KCNA2 KCNE3 KCNE4 KCNN1 KDSR KIT KLF15 KMO LIPI LOXHD1 LRATD2 LRRC4C MAB21L3 MAFB MAN2A1 MARCHF1 MLLT3 MMS22L MTERF1 MYC MYEOV MYOM2 NEUROD6 NKX2-2 NLGN4X NMI NOS1AP NPTXR NR0B1 NTNG1 NUF2 OTX2 PAX7 PAX9 PCDH7 PCSK2 PHOSPHO1 PLD2 PLK1 POLA1 POU3F1 PPP1R1A PRKCB PRRG1 PRRT4 PTGER3 PTPN13 RAD18 RBM11 RCOR1 RNF141 RNF182 RREB1 SH2B3 SH3PXD2A SLAIN1 SLC24A3 SLC26A2 SLC35F3 SLCO5A1 SLFN11 SMARCC1 SORD SOX2 SPATA13 SPATA6L STEAP2 STYXL1 TAFA5 TENT5A TMEM47 TNFAIP6 TPSAB1 TPTE2 TRMT9B TRPM4 TSPAN13 TSPAN8 UBE3D UGT3A2 VEGFA VRK1 XAGE1A XG YPEL5 ZC3H13 ZSWIM6

Column: 12964_2024_2020_MOESM1_ESM.xlsx-5signature_gene_lists-Unnamed_30
Genes (232): ABCG2 ACTB ACTL6A ACTL6B ACVR1 ALDH1A2 ALX1 ANXA6 ARB2A ARID1A ARID4A ARID4B ASCL2 BCL2 BCL7A BCL7B BCL7C BCL9 BCL9L BEX1 BICRA BICRAL BMI1 BMP4 BMP7 BMPR1A BRAF BRD9 BRMS1 BRMS1L CD44 CDC42 CDCP1 CDH2 CDX2 CITED2 CNOT1 CNOT2 CNOT3 CORO1C CUL4A CXCL12 CXCR4 CYP26C1 DMRTA2 DPF2 EDN1 EDN3 EDNRA EDNRB EFNB1 ELAVL1 ENG ERBB4 ESRRB FGF10 FGF19 FGF2 FGF4 FGFR4 FN1 FOLR1 FOXC1 FOXC2 FUT4 FZD9 GATA2 GBX2 GDNF GLI1 GSC HAND2 HDAC1 HDAC2 HES1 HIF1A HMGA2 HNF1B HTR2B ING1 ING2 ISL1 ITGB1 JAG1 KAT2A KBTBD8 KDM2B KDM3A KIT KITLG KLF10 KLF4 KLHL12 LAMA5 LBH LDB1 LDB2 LEPR LIF LIG4 LOXL2 LRP5 MAPK1 MAPK3 MED12 MED14 MED15 MED17 MED21 MED27 MED28 MED30 MED6 MED7 MSI1 MSI2 MYC NANOG NCOA3 NIPBL NKAP NODAL NOG NOLC1 NOTCH1 NOTCH2 NR2E1 NRG1 NRP1 NRP2 NRTN NT5E OGT OVOL2 PAX2 PAX8 PDCD6 PDGFRB PEF1 PHACTR4 PHF10 PHOX2B PITX2 POU5F1 PRDM14 PROM1 PTN PTPRC RADIL RAF1 RBBP4 RBBP7 RBPJ RDH10 REST RET SALL4 SAP130 SAP30 SAP30L SAV1 SEMA3A SEMA3B SEMA3C SEMA3D SEMA3E SEMA3F SEMA3G SEMA4A SEMA4B SEMA4C SEMA4D SEMA4F SEMA4G SEMA5A SEMA5B SEMA6A SEMA6B SEMA6C SEMA6D SEMA7A SETD2 SFRP1 SFRP2 SHH SIN3A SINHCAF SIX2 SKI SLC2A1 SMARCA2 SMARCA4 SMARCB1 SMARCC1 SMARCD1 SMARCE1 SMC1A SMO SNAI2 SOX10 SOX11 SOX17 SOX18 SOX2 SOX4 SOX8 SOX9 SPI1 SS18 STAT3 SUDS3 TAF5L TAF6L TAPT1 TBX1 TCOF1 TEAD4 TET1 THY1 TP63 TWIST1 VPS72 WDR43 WNT7A WNT8A WNT9B YAP1 ZC3H13 ZFP36L2 ZHX2 ZNF322 ZNF706

Column: 12964_2024_2020_MOESM1_ESM.xlsx-5signature_gene_lists-Unnamed_31
Genes (53): ADAM15 ADAMTS14 ADAMTS2 ADAMTS3 CARMIL2 CLASP1 CLASP2 CST3 CTSB CTSK CTSL CTSS DDR2 FAP FSCN1 FURIN IL6 ITGB1 KLK6 MELTF MMP1 MMP10 MMP11 MMP12 MMP13 MMP14 MMP15 MMP16 MMP17 MMP19 MMP2 MMP20 MMP21 MMP23B MMP24 MMP25 MMP26 MMP27 MMP28 MMP3 MMP7 MMP8 MMP9 MRC2 PDPN PEPD PRSS2 PRTN3 RETREG1 RETREG2 RETREG3 TMPRSS6 VSIR

Column: 12964_2024_2020_MOESM1_ESM.xlsx-5signature_gene_lists-Unnamed_32
Genes (5): HLA-A HLA-B HLA-C MICA MICB

Column: 12964_2024_2020_MOESM1_ESM.xlsx-5signature_gene_lists-Unnamed_33
Genes (10): ADAM10 CCL5 CD274 CD47 FASLG HLA-G IL10 PTGER4 TGFB1 VEGFA

Column: 12964_2024_2020_MOESM1_ESM.xlsx-12Malignant_NMF_programs-Program1
Genes (48): ACTG1 AKR1C3 APLP2 ARHGAP29 ARL8A CARTPT CD24 FABP7 FH GADD45G GLOD4 HDAC9 HMGB1 HOXB4 IGFBP2 INHBA KCNE4 KIFAP3 LIPI LMO4 LRRFIP1 MDK MFAP4 MT-CO3 NABP1 PCP4 PENK PNOC PREX1 PRRX1 RAMP3 RBP1 RPL19 RPS18 RPS7 SCG2 SEZ6L SLITRK6 SNRPE STK17A SYNPR TES TNC TPTE2 TRDN TRNP1 TXN VDAC1

Column: 12964_2024_2020_MOESM1_ESM.xlsx-12Malignant_NMF_programs-Program2
Genes (49): ANXA1 APOD ARHGDIB ATP5F1B ATP5MC2 B2M CIAO2A COX5A CRISPLD1 CYYR1 EIF4EBP1 ENO1 F2R FTL GAPDH GLRX HINT1 HMGA2 HSPB1 HSPB8 ITGB2 KRT8 LDHB MYL6 NACA NCOR2 NPM1 PABPC1 PKM PTMS RAN RPL23 RPL30 RPL4 RPLP0 RPLP1 RPS26 RPSA S100A11 SLC25A3 SMPD1 SOD1 TIMP1 TINCR TMBIM6 TSPAN13 TSPAN8 YBX3 YPEL5

Column: 12964_2024_2020_MOESM1_ESM.xlsx-12Malignant_NMF_programs-Program3
Genes (26): BARX2 CITED4 COX7C EGFLAM GABRA5 HMGN2 ITM2A KCNQ2 LY6H MT-ND4L NEUROD6 PSME1 RPL18A RPL26 RPL34 RPL39 RPL41 RPL7 RPS14 RPS23 RPS24 RPS27 RPS29 RPS4X SLC25A5 TSTD1

Column: 12964_2024_2020_MOESM1_ESM.xlsx-12Malignant_NMF_programs-Program4
Genes (49): ANXA2 ARID5B BGN BOC CCDC80 CCL2 CEACAM1 CNN3 COMTD1 CPE CXCL14 EGR1 EPHA4 FOS FRZB FST FZD10 IER2 IL11RA JUNB LGALS1 LGALS3 LMNA LSAMP NCKAP1 NEGR1 NFIB NFIX NLRP1 OGN OLFML3 PBX1 PCDH10 PCSK1 PIWIL1 PTN RASL11B RTL8C SEMA3A SERPINF1 SFRP2 SOX4 SRP14 SRRM4 THY1 TMEM100 VIM WASF1 ZFP36L1

Column: 12964_2024_2020_MOESM1_ESM.xlsx-12Malignant_NMF_programs-Program5
Genes (47): ABHD6 APP ATP1A1 ATP2B1 BCL11B CALCB EEF1A1 EEF2 EIF4B FCGRT GABRQ GDF11 HOXB13 HOXD13 IGF2R IL32 IRS2 JAKMIP2 MAPK4 MT-CO1 MYL6B NACA NCKAP1L OAS1 PAPPA PCDH8 PDS5B PGAP1 PLTP PPDPF PPP1R1A PTPN11 RPH3A RPL13A RPL32 RPL5 RPL6 RPS11 RPS19 RPS21 RPS8 SELENOP SLC25A6 SNX18 TMEM215 TPT1 VSTM2L

Column: 12964_2024_2020_MOESM1_ESM.xlsx-12Malignant_NMF_programs-Program6
Genes (49): ARC ATF3 BHLHE40 BTG1 BTG2 CDKN1A CKS2 CSRNP1 DDIT3 DNAJB1 DNAJB4 DUSP1 DUSP2 EGR1 EGR2 FOS FOSB GADD45B GEM HCAR2 HLA-E HSP90AA1 HSPA1A HSPA1B HSPA8 IER2 IER3 JUN JUNB KLF10 KLF2 KLF6 KRT40 LPAR6 MCL1 NFIL3 NFKBIA NR4A1 PMAIP1 PPP1R15A RGS2 SAT1 SLC2A3 SOCS1 SOCS3 TNFSF9 TRIB1 UBC ZFP36

Column: 12964_2024_2020_MOESM1_ESM.xlsx-12Malignant_NMF_programs-Program7
Genes (50): ARL6IP1 ASPM AURKA BIRC5 CCNA2 CCNB1 CCNB2 CDC20 CDCA2 CDCA3 CDCA8 CDK1 CDKN3 CENPA CENPF CKAP2 DEPDC1 DLGAP5 GTSE1 H2AZ1 H4C3 HMGB2 HMMR KIF14 KIF20A KIF23 KIF2C KNSTRN KPNA2 MKI67 NCAPG NDC80 NEK2 NUF2 NUSAP1 PBK PLK1 PTTG1 RACGAP1 SGO1 SMC4 TOP2A TPX2 TROAP TUBA1B TUBA1C TUBB4B UBE2C UBE2S UBE2T

Column: 12964_2024_2020_MOESM1_ESM.xlsx-12Malignant_NMF_programs-Program8
Genes (50): A2M ACTA2 ADIRF AOC3 C11orf96 CALD1 CAVIN3 CCN2 CNN1 CSRP2 DSTN EFHD1 FABP4 GPX3 GUCY1A1 HSPB6 IGFBP5 IGFBP7 KCNAB1 LBH LGI4 LMOD1 MCAM MFGE8 MYH11 MYL9 MYLK NTRK2 NUPR1 PDLIM1 PHLDA2 PLAC9 PLN PPP1R14A RCAN2 RERGL RGS5 RRAD S100A4 SELENOM SEPTIN4 SNCG SOD3 SORBS2 SPARCL1 SUSD5 TAGLN TINAGL1 TPM1 TPM2

Column: 12964_2024_2020_MOESM1_ESM.xlsx-15pseudotime_dependent_genes-Genes
Genes (1324): A2M ABCA8 ABRACL ACAT2 ACOT7 ACTB ACTG1 ACYP1 ADGRG6 ADI1 ADIPOR2 ADRA1D ADRB3 AEBP2 AGTRAP AHCY AIF1 AKAP7 AKR1C3 ALDH1A1 ALX1 ALYREF AMER2 ANAPC5 ANGPT1 ANKLE2 ANLN ANP32B ANP32E ANXA1 ANXA2 ANXA5 AP1S3 AP2S1 APLP2 APOD APOE APOLD1 ARF3 ARGLU1 ARHGAP11A ARHGAP29 ARHGDIB ARHGEF39 ARID5B ARL1 ARL6IP1 ARL8A ARMC7 ARPC3 ARPC5 ASAP1 ASF1B ASPM ATAD2 ATAD5 ATF1 ATF3 ATOH8 ATP1A1 ATP5F1B ATP5F1C ATP5MC1 ATP5MC2 ATP5PD AURKA AURKB AZIN1 B2M BARD1 BARX2 BASP1 BAZ2A BCL2L12 BEX1 BEX3 BGN BHLHE40 BIRC5 BLM BOC BRCA1 BRCA2 BRD8 BRI3BP BRK1 BSG BST1 BST2 BTBD17 BTG1 BTG2 BTG3 BUB1 BUB1B BUB3 BZW2 C11orf96 C12orf75 C1QL2 C1QTNF1 C1orf54 C21orf58 C2CD4B C8orf88 CA11 CACYBP CALCB CALCOCO2 CALD1 CALM1 CALM2 CAMK1G CAMLG CARD16 CARTPT CASP1 CAV1 CBR1 CBR3 CBX1 CCDC171 CCDC18 CCDC34 CCDC59 CCDC80 CCL2 CCNA2 CCNB1 CCNB2 CCND1 CCNE2 CCNF CCT2 CD164 CD24 CD40 CD47 CD55 CD63 CD74 CD99 CDC20 CDC25B CDC25C CDC40 CDC42EP5 CDC42SE2 CDC45 CDC6 CDCA2 CDCA3 CDCA4 CDCA5 CDCA8 CDH8 CDK1 CDK4 CDK5RAP2 CDKL2 CDKN2A CDKN2C CDKN3 CDT1 CEACAM1 CEBPA CEBPB CEBPD CENPA CENPE CENPF CENPH CENPK CENPL CENPM CENPN CENPO CENPU CENPW CENPX CEP152 CEP295 CEP55 CEP57L1 CERCAM CES1 CFAP45 CFD CFH CFL1 CHAF1A CHPT1 CIAO2A CIB1 CIP2A CISD3 CIT CKAP2 CKAP2L CKAP5 CKLF CKS1B CKS2 CLCA1 CLDN1 CLEC11A CLEC2B CLINT1 CLSPN CMAS CMC2 CNBP CNIH1 CNIH4 CNMD CNN3 CNTFR CNTRL COL18A1 COL21A1 COL5A2 COMMD4 COMMD6 COMT COMTD1 COPS7A COPZ1 CORO1C COX11 COX14 COX17 COX5A COX6A1 COX6C COX7A1 COX8A COXFA4 CPAP CPE CRADD CREB3L1 CRISPLD1 CRTAP CRYAB CS CSE1L CSPG5 CST3 CTBS CTNNAL1 CTSB CTSK CTSL CUTA CWC25 CXCL12 CXCL14 CXCL8 CYB5R3 CYCS CYFIP1 CYGB CYP26B1 CYP4F22 CYRIA CYTH1 CYYR1 DAPK2 DARS1 DAZAP1 DAZAP2 DBF4 DBI DCDC2 DCLRE1A DCN DCP2 DCTN2 DCXR DDAH2 DDIT3 DDIT4 DDX39A DDX5 DDX54 DDX55 DEK DENR DEPDC1 DEPDC1B DERA DHFR DIAPH3 DIRAS3 DLGAP5 DNAJB1 DNAJB4 DNAJB5 DNAJC12 DNAJC9 DNMT1 DOK6 DPT DSN1 DTL DTYMK DUSP1 DUSP14 DUSP2 DUSP23 DUSP6 DUT DYNC2I2 DYNLL1 E2F7 E2F8 EBNA1BP2 EBP ECM1 ECT2 EEA1 EEF1A1 EEF1B2 EEF2 EGFLAM EGR1 EIF3H EIF4A2 EIF4B EIF4EBP1 EIF4G2 EIF5A ELK3 ELOC EMC10 EMC9 EME1 EMILIN1 EMP1 EMP2 ENDOG ENO1 EPDR1 EPHA4 EPHA5 ERGIC2 ERH ERICH5 ERP29 ESCO2 ETFRF1 ETHE1 ETNK1 ETV1 EVA1C EVL EXO1 EXOC6B EXOSC8 EZH2 EZR F2R F2RL1 FAABTP FABP7 FADS3 FAM111A FAM111B FAM114A2 FAM149B1 FAM204A FANCD2 FANCG FANCI FAS FBXO32 FBXO43 FBXO5 FCGRT FDPS FEN1 FEV FGFR1OP2 FH FKBP10 FKBP4 FOS FOXF1 FOXM1 FRZB FST FSTL4 FTH1 FTL FUOM FURIN FXYD5 FZD10 G0S2 G2E3 GABRA5 GADD45B GADD45G GALK1 GAPDH GAS2L3 GATA2 GATA4 GBP2 GCHFR GDF6 GEM GGH GINS1 GINS2 GINS4 GLCE GLI1 GLIPR1 GLOD4 GLRX GLRX5 GLTP GLUL GMNN GNAS GNG12 GOLT1B GORAB GPN3 GPSM2 GPX4 GPX7 GREM1 GRK5 GRP GSC GSTO1 GSTP1 GTF2A2 GTSE1 H1-0 H1-10 H1-2 H1-3 H1-4 H1-5 H2AC12 H2AC13 H2AC14 H2AC20 H2AC25 H2AC6 H2AX H2AZ1 H2AZ2 H2BC9 H3-3A H4C3 HACD3 HAP1 HAUS1 HBA2 HCAR2 HCAR3 HDAC2 HDAC9 HDDC3 HEBP1 HELLS HES1 HIGD2A HINT1 HINT2 HIRIP3 HJURP HMG20B HMGA1 HMGA2 HMGB1 HMGB2 HMGB3 HMGN1 HMGN2 HMGN3 HMMR HNRNPA0 HNRNPA1 HNRNPA2B1 HNRNPAB HNRNPD HOMER2 HOOK1 HOXB13 HOXB3 HOXB4 HOXC6 HOXD13 HP1BP3 HSD17B11 HSD17B2 HSP90AA1 HSP90AB1 HSP90B1 HSPA1A HSPA1B HSPA2 HSPA6 HSPB1 HSPB8 HSPD1 HTATIP2 HYLS1 ICAM2 ICAM4 ID3 IDH2 IER2 IER3 IFI27L2 IFITM3 IFT25 IGF2BP2 IGFBP2 IGFBP3 IGFBP5 IGSF21 IKBIP IL11RA IMP3 INCENP INHBA INPP5D ISCU ISG20 ITGA5 ITGB1 ITGB2 ITGB3BP ITM2A ITM2C IVNS1ABP JAKMIP2 JAZF1 JPT1 JUN JUNB JUND KANSL2 KCNE4 KCNQ2 KDM5B KIAA1217 KIF11 KIF14 KIF15 KIF18A KIF18B KIF20A KIF20B KIF22 KIF23 KIF2C KIF4A KIF5B KIFAP3 KIFC1 KIFC3 KLF2 KLF4 KLF6 KLK1 KMO KMT5A KNL1 KNSTRN KPNA2 KRAS KRR1 KRT10 KRT17 KRT18 KRT19 KRT8 LACTB2 LAPTM4A LAPTM4B LARP4 LBR LBX2 LCT LDHB LGALS1 LGALS3 LGALS3BP LIFR LIG1 LIMA1 LIPI LITAF LLPH LMNA LMNB1 LMNB2 LMO2 LMO4 LOXHD1 LPAR6 LRIG1 LRR1 LRRC17 LRRC59 LRRFIP1 LSAMP LSM4 LTA4H LTBR LUM LY6E LY6H LYPD1 LYPD6B LYPLA1 MACROH2A1 MACROH2A2 MAD2L1 MAD2L2 MAGED2 MAGOHB MANSC1 MAP4 MAP4K4 MARCHF9 MARCKSL1 MASTL MBNL3 MBOAT2 MCL1 MCM10 MCM4 MCM7 MCPH1 MCRS1 MCTP1 MCUB MDH2 MDK MED13L MELK MFAP4 MGME1 MGP MGST1 MIB2 MID1IP1 MIF MIMS2 MIS18A MIS18BP1 MKI67 MLC1 MLLT3 MND1 MNS1 MPHOSPH9 MRPL15 MRPL27 MRPL42 MRPL51 MRPS21 MRPS23 MRPS35 MRPS7 MRTO4 MSC MSI2 MSRB3 MT-ATP6 MT-CO2 MT-CYB MT-ND3 MT-ND4 MT-ND4L MT-ND5 MT1X MT2A MTDH MTHFD2 MXD3 MXRA7 MYBL2 MYEF2 MYEOV MYG1 MYL12A MYL12B MYL6 MYL9 MYO10 MZT1 MZT2A MZT2B NABP1 NABP2 NACA NAP1L1 NAPG NBL1 NCAM1 NCAN NCAPD2 NCAPD3 NCAPG NCAPG2 NCAPH NCAPH2 NCKAP1 NCKAP1L NCLN NCOR2 NDC80 NDN NDUFA12 NDUFB1 NDUFB2 NDUFB9 NDUFS2 NEDD8 NEGR1 NEIL3 NEK2 NEMP1 NEUROD6 NFIB NFIL3 NFIX NFYB NHERF1 NIPSNAP2 NKX2-2 NKX2-3 NKX2-5 NLRP1 NME1 NME4 NMU NOP10 NOP53 NOP58 NPM1 NPTXR NR0B1 NR2F1 NR4A1 NRM NRN1 NRP1 NSD2 NSG1 NT5DC1 NUCB2 NUCKS1 NUDCD2 NUDT1 NUDT14 NUDT15 NUDT4 NUF2 NUP107 NUP37 NUSAP1 OAS1 OAZ1 OCIAD2 ODF2 ODF2L OGN OIP5 OLFML3 OPN3 ORC6 ORMDL2 OSBPL8 OST4 P2RX1 P2RY1 PA2G4 PABIR2 PABPC1 PADI2 PALLD PAPPA PARP2 PARPBP PARVB PAWR PAX7 PBK PBX1 PCBP1 PCBP2 PCDH10 PCDH17 PCDHB2 PCLAF PCNA PCOLCE PCP4 PCSK1 PDCD1 PDE4B PDGFD PDLIM7 PDPN PEG3 PENK PERP PFDN2 PFDN5 PFKL PFKM PFN1 PGLS PGLYRP2 PGP PHB1 PHB2 PHF19 PHGDH PHLDB2 PHPT1 PI15 PIF1 PIGP PIK3C3 PIMREG PIN1 PINX1 PIP4P2 PIWIL1 PKM PKMYT1 PKP1 PLEKHA5 PLEKHO1 PLK1 PLK2 PLLP PLPP2 PLPP3 PLXDC1 PMAIP1 PMEPA1 PNOC PNRC1 POC1A POLD3 POLR2E PON2 POU3F1 POU3F2 PPFIBP1 PPIB PPIF PPP1R12A PPP1R15A PPP1R1A PPP1R3B PRAC1 PRAME PRC1 PRDX1 PRDX2 PREX1 PRIM1 PRKCB PRNP PROX1 PRPF40A PRR11 PRR13 PRRX1 PRXL2A PSD3 PSIP1 PSMA4 PSMA7 PSMB3 PSMB5 PSMC3 PSMC3IP PSMC5 PSME2 PSRC1 PSTPIP1 PTCH1 PTGER3 PTGES3 PTGFR PTGR1 PTK2B PTMS PTN PTPN11 PTPN6 PTPN7 PTTG1 PWP1 PXMP2 PXYLP1 PYCARD QPRT QRFPR RAB21 RAB3IL1 RAC2 RACGAP1 RACK1 RAD21 RAD23B RAD51AP1 RAD51C RAMP3 RAN RANBP1 RANGAP1 RAP1B RARRES2 RASL11B RASSF3 RBBP8 RBM11 RBM19 RBMX RBP1 RCCD1 RCOR1 RDX RECQL REEP4 RFC2 RFC3 RFC4 RFC5 RFLNB RGL1 RGS10 RGS2 RHBDD2 RHEB RHNO1 RHOA RIDA RITA1 RLIG1 RMDN1 RNASET2 RNF10 RNF141 RNF26 RNFT1 RPA3 RPH3A RPL10 RPL11 RPL12 RPL13 RPL13A RPL14 RPL15 RPL18 RPL18A RPL19 RPL21 RPL22 RPL23 RPL23A RPL24 RPL26 RPL27 RPL27A RPL29 RPL3 RPL30 RPL31 RPL32 RPL34 RPL35 RPL35A RPL37 RPL37A RPL38 RPL39 RPL39L RPL4 RPL41 RPL5 RPL6 RPL7 RPL8 RPL9 RPLP0 RPLP1 RPLP2 RPP25 RPS11 RPS12 RPS13 RPS14 RPS15 RPS16 RPS18 RPS19 RPS2 RPS20 RPS21 RPS23 RPS24 RPS25 RPS26 RPS27 RPS27A RPS28 RPS29 RPS3 RPS3A RPS4X RPS4Y1 RPS5 RPS6 RPS7 RPSA RRAS RRBP1 RRM1 RRM2 RSL24D1 RSPH3 RTF1 RTL8C RTN3 RTN4 RTN4RL2 RXRG RXYLT1 S100A10 S100A11 S100A6 SACK1D SAE1 SAT1 SCAF11 SCARB1 SCG2 SCN5A SCPEP1 SCRN1 SCX SEC11A SEC11C SELENOW SEMA3A SEMA5B SEPTIN10 SEPTIN11 SERPINF1 SERPINH1 SERTM1 SEZ6L SF3B1 SF3B6 SFPQ SFRP1 SFRP2 SGCD SGCE SGO1 SGO2 SH2B3 SH2D1A SH2D4A SH3BGRL3 SH3KBP1 SHCBP1 SHISA2 SHMT2 SIGIRR SIKE1 SIPA1L1 SIVA1 SKA1 SKA2 SKA3 SKIL SKP1 SLC16A3 SLC16A7 SLC17A8 SLC25A3 SLC25A37 SLC25A4 SLC25A5 SLC25A6 SLC26A2 SLC2A3 SLC35B1 SLC35F3 SLC38A2 SLC6A15 SLCO5A1 SLITRK6 SMAD3 SMAGP SMARCC2 SMC1A SMC2 SMC4 SMCO2 SMIM10L1 SMPD1 SNAI2 SNRPA1 SNRPB SNRPD1 SNRPF SNRPG SNX1 SOCS2 SOCS3 SOD1 SOHLH1 SOX11 SOX2 SOX4 SP100 SPAG5 SPARC SPATA13 SPC24 SPC25 SPDL1 SPECC1 SPHK1 SPINT2 SPOP SPP1 SPTSSA SQSTM1 SRGN SRP14 SRP9 SRRM4 SRSF2 SRSF3 SRSF9 SSPN SSR2 SSR3 ST8SIA1 STAT6 STING1 STK17A STMN1 STRAP SUMO2 SUN1 SYCP1 SYNDIG1 SYNE2 SYNGR2 SYNPR SYPL1 SYT1 SYT4 TAC3 TACC1 TACC3 TAF1B TAFA5 TAGAP TAGLN TAOK3 TARBP2 TBC1D4 TBX5 TCEAL2 TCF12 TCF19 TDG TENM2 TES TEX30 TFAP2A TFDP1 TGFBI THY1 THYN1 TIMELESS TIMM13 TIMP1 TIMP3 TINCR TK1 TKT TLE1 TLE5 TMBIM4 TMBIM6 TMED3 TMEFF2 TMEM100 TMEM106C TMEM119 TMEM14A TMEM171 TMEM176A TMEM176B TMEM205 TMEM243 TMEM263 TMEM59L TMEM91 TMOD3 TMPO TMSB15A TMT1B TMTC3 TNC TNFAIP3 TNFAIP6 TNFRSF10D TNFRSF18 TNFRSF1A TNFSF13B TNKS TNNT1 TOM1L1 TOP2A TOX2 TPCN1 TPI1 TPT1 TPTE2 TPX2 TRAM1 TRDN TRIB1 TRIM47 TRIP13 TRNP1 TROAP TRPM4 TSFM TSPAN13 TSPAN3 TSPAN8 TSTD1 TTC3 TTK TUBA1B TUBA1C TUBA4A TUBB TUBB2B TUBB4B TUBB6 TUBG1 TUSC3 TWF1 TWIST1 TXN TXNRD1 TYMS UACA UBALD2 UBB UBC UBE2C UBE2N UBE2S UBE2T UBE2Z UCHL1 UCP2 UFD1 UGT3A2 UHRF1 UQCC6 UQCRB USP1 UTP18 VAMP2 VDAC1 VDAC3 VIM VMP1 VPS29 VRK1 VSTM2L WASF1 WBP11 WDR76 WEE1 WFDC1 WLS XG XKR4 XPOT YBX1 YBX3 YEATS4 YPEL5 YWHAZ YY1 ZCRB1 ZDHHC12 ZFAND1 ZFP36 ZFP36L1 ZFP36L2 ZNF467 ZNF706 ZWILCH ZWINT
